Paper: PMC8950679
Source: Rummagene, which extracts columns of genes from supplementary tables. Genes are given as human symbols even where the study used another organism, and not in the table's order.

Column: ijms-23-03142.nxml--Target_in_Ferroptosis-Related_Signaling
Genes (8): ACSL4, ATF3, ATF4, GPX4, LTF, SLC7A11, STK11, TFRC
